Paper: PMC11577211 (part 1 of 2)
Source: Rummagene, which extracts columns of genes from supplementary tables. Genes are given as human symbols even where the study used another organism, and not in the table's order.

Column: mmc5.xlsx-HD11_Control_vs_HD11_PmCQ2-Gene_Symbol
Genes (2486): COMP, LSS, DUSP5, NENF, RFX2, RALB, GPR65, SSC4D, NRCAM, KIAA0040, HACD2, MYO16, NCAPG2, PRKCB, PTCHD3, CCN1, TNFAIP8, GAS1, MCTP1, H4C15, EMP2, RCAN2, MFSD8, CDYL2, CYTH4, HEYL, SMIM12, SELP, PLA1A, MCM9, DTL, OLIG3, INTS9, PGM2L1, SLC2A5, FHAD1, LAMA5, WASF3, PIK3R4, RCN1, POLE3, INHBA, TOPORS, CDC34, RGSL1, SLC5A10, SALL1, EML1, CAMK1D, EYA2, SLC35C1, TSHZ3, CD72, FAM149A, TNFRSF9, FAH, SMG8, SHC2, CFAP251, CMKLR1, SCN8A, TNIP1, DCTN4, CENPF, TTC9, HAL, AOAH, SMC4, CDH1, SVOPL, PATZ1, EIF5B, FRMD7, CLCF1, DQX1, CABYR, RNH1, RAB21, SPINT1, FASN, CHST2, CHRNA5, NPTX1, PCK2, ACOT9, FHL1, VAV3, P2RY6, STC2, PCDH8, CDH3, NR2E3, TES, MGLL, CSKMT, CREM, GAB2, MAP2K6, APLN, PBX3, ARHGEF33, GPRC5C, RAB44, E2F5, SLC38A7, RBM6, IKZF3, ZBTB43, SACK1D, SLC5A3, RGS13, RAD51AP1, ZAR1, ZHX1, TENT5C, PSMG3, TUBA4A, FILIP1L, RPP25L, RNF144B, ANO6, HIF1A, TGFBR3, FHOD1, FGF14, MAGI3, RESF1, DTNBP1, EPS15, TMEM151B, HOOK2, SEC14L3, CCR5, MAP3K6, ME3, INTS6L, SMURF1, EXOC6, ATP13A5, ZSWIM6, ZNF804B, HECW2, MUC2, ENOX1, IFNGR1, ALS2, TBC1D15, PTPN9, ITPR3, WARS1, NMNAT3, SRPRA, SMAD3, FBXO2, SLC5A7, CD200R1L, SIPA1L1, FGL2, SRF, ZNF648, CHKA, FABP5, TLDC2, TMTC4, FOS, XAF1, ANXA2, IL18, MYH10, NDNF, HDAC1, PIM3, ATP10D, GABRP, CBFA2T3, CLSPN, DENND5A, SLC24A5, NXN, FJX1, LRRC56, HCK, RGS9, KLF10, PHETA2, BBS2, HK1, ARHGAP29, TNFRSF8, CNOT10, F8, FLRT3, SSH3, ABCB9, SAMD4A, PREX1, HK2, VPS54, GJA1, GPI, SLC27A1, GBA2, FANCG, SLC38A12, TNFAIP6, SCIN, TMEM72, NCAPG, CDC42EP4, RALGPS1, PTPN6, LGR5, GLUL, MAMDC4, LDB3, FOXN1, CHGA, BRCA1, HPS5, HTR6, TRMT10B, RASSF1, CLEC5A, FRY, ARID1A, TAAR1, ITIH6, GAS2L3, CAMK2N2, TNNC1, PRKAG2, MMP1, ZNF518A, FMNL2, EGR3, KCTD15, TRPC6, CCDC117, ADGRG5, CYP51A1, GPX7, EGLN3, KDM5B, ZDHHC20, SAXO2, CTIF, LRP5, EXOC3L4, MGAT2, SLC24A4, CDS2, DLG3, FAM217B, TRAK1, MAPK8IP1, RAD54L2, SH3BP1, DIP2B, CSF2RA, PDCD1, ZPLD1, GATD3, OAF, L3MBTL2, RAD54L, DNAJA1, MBL2, RASSF6, CLDN7, ARAP3, SLC25A33, PIP4P2, DDX60, NCOA7, KCNQ1, KBTBD11, SNX20, TRPM2, SNX30, FES, TMEM267, ENPP7, TMEM273, STARD13, NIPAL3, IFRD1, BMF, XKR6, LIMK2, NEK8, H2AJ, DAAM2, PHLDB1, MAF, ADA2, SDC1, OGT, LRR1, SMAD7, STK35, TTLL1, ZNF653, CD82, CPA2, ROM1, IQCH, ACADSB, MYLK3, MIA3, MYO1C, ZNG1A, KIAA1755, TTC19, TMEM229B, FAM177A1, PRX, PALLD, TULP1, SCNN1D, SERPINB12, ALOX15B, TSPAN8, SSPN, AGBL3, PDYN, THSD4, PIAS4, CA13, ETV5, C1QB, HBP1, PPIG, SERINC1, ADGRG2, DGUOK, GRAMD4, EEIG1, MYOM3, ELAPOR1, ATOSA, ITGA2, OTUD1, ZNF800, PSPH, PSRC1, ADCK1, CMTM7, CHN2, VDR, TRDMT1, SPON2, CNTNAP1, PPM1J, JADE3, IFT22, DDIT3, ATP1B3, RAB3IL1, RHOJ, PTCH1, CMTM4, CPED1, SNX19, CCNY, ZFP92, ADAMTSL2, SYNRG, PITPNM3, ACTB, GLT8D1, KIFC2, CEP295, SH3BP5, SLC22A23, MATK, TTYH3, KCNK5, CACNA2D4, PEAK3, GINS2, LZTFL1, TNKS, FN3K, C1QA, KCNK12, NFKBIE, MANSC4, RPA4, CGAS, ZBTB21, STON2, RFTN2, VMP1, MXD1, AMPD3, ST3GAL1, FOXI1, FOSB, FAM171B, LRCH2, MMD2, FADS6, SMPD2, AGPAT1, NAV2, RAB32, GPD2, C3orf70, PTPN2, ACVR1B, ADAMTS15, HFM1, ZBTB41, PCSK6, DHRS13, PGAP4, SYCN, PLIN2, ADAM12, S1PR1, EPHB2, SAT1, MAST1, RXFP2, ADGRD1, KLHL9, KIF14, DEDD, IPCEF1, SCLY, NR4A3, UBE2B, MGAT3, SERINC4, RRAGC, NAMPT, LITAF, INSM2, RERE, TSPAN12, TAGAP, SLC7A11, CRACDL, PRKCQ, BCAR3, LYRM2, HHIP, METTL21A, OSBPL6, ARRDC1, STOX1, LGMN, DBNDD1, FYN, KIAA1671, PRDX6, PRR29, LRIT1, SPIRE1, RHOH, PMEPA1, TIFA, RDH10, SSBP2, SPHK1, CELF4, DOT1L, PAQR9, VWDE, PLD6, ARC, POMT2, EVA1A, DOCK9, STX3, FBXO4, SLC15A5, ST3GAL5, ESYT3, UBE2E1, LY9, CERS3, DNAH17, ALDH5A1, MXRA8, PLK2, PCMTD2, CBL, SWSAP1, CIDEC, PPP1R12A, SMIM11, NDRG4, ATG7, IL11, TP73, RNF2, SLC2A1, HIVEP3, IGSF6, ENKUR, KLF5, INPP5D, LPO, SESN1, BCAR1, ROBO4, TNFRSF10B, TMEM51, DAGLB, LDLRAD4, RARA, PPP1R26, PAM, ESCO2, GPRIN2, FIGLA, UBTF, ENO1, STK39, POR, ARG2, DGKH, RRAS2, IL7, ASB6, TSKU, AFAP1L1, GLDC, ATF4, PSAT1, DNA2, GP5, PMS1, CNGB3, ASAP3, ARL4A, IGSF9, GPR173, TP63, L3MBTL1, ALMS1, IGF2, WSB1, UPK3BL1, SRGAP2, GPT, SNAP25, KCNJ5, TRAF4, EFR3B, PSTPIP2, CTTN, REPS2, RAB42, PAPPA, ACSS3, PACSIN2, CBX6, PNPLA8, RUNX1, KLF4, RAP1GAP2, TMEM52, MYOF, TANC2, ZNFX1, CEP170, LIF, CHAC1, MIDN, ZC3H12A, PGAP6, TENT5A, E2F7, KIF27, CARD10, TDP1, BCL2, CLK1, TMEM61, GRIK1, RASA4, TAMALIN, LRRC15, NR4A1, ALOX5, RGL1, PLEKHM1, OSGIN1, EBP, IP6K3, BEST4, IKZF1, ZAP70, UBAP1L, EXOC3L1, LTBP2, PELI2, SLC75A1, MAP3K10, ADAM19, CCDC85C, VCAM1, KLHL17, RPS19BP1, CFAP54, VWA1, GLIS1, FKTN, LSM11, SLC8B1, RANBP10, CSF2RB, CIITA, TMEM67, TMEM17, ZBTB37, ALPK2, THBS1, STK40, WBP2, GNPNAT1, RIPK2, ZFP36L1, TMEM192, RAB18, IL18BP, GTF3C4, SLC2A14, CHST13, UBR5, RGS9BP, CCDC146, HBEGF, PDK4, CYB5D2, NREP, BCL2L14, UBN1, MAP2K7, FZD8, KCNK17, CREBL2, ADM, TCEA3, IL12B, MAOA, KIAA2013, INPP1, PELI1, POLN, KITLG, COLGALT2, SLC26A8, ELMO3, SPAG1, MSL3, NUMB, USP35, COQ8B, SLC4A7, MAP3K5, RHBDF2, SFMBT1, GGA1, CYP4V2, SERINC5, EPX, CD40, FHOD3, SIM1, DOK1, OTOR, RAB11FIP2, LBH, H2BC1, HAS2, THSD1, DDA1, MSH6, ITCH, NUMBL, KLHL14, MPP3, CREB1, CYP26C1, GADD45A, MRAS, PNRC1, SLAMF8, RNASE4, CSF3, TMPRSS13, KSR1, LGI2, RAB3IP, TMPRSS11F, NBEAL2, FERMT3, MYBL2, LIMK1, CPLX2, AREG, P2RY12, ETS1, TIMP3, TMC3, CDKN1C, CASP8, GCH1, GORAB, FBXO5, TRIM58, SAMD8, ECM1, PRELID3B, PAQR7, DENND11, AMER1, NADK, SNAP29, RAB11FIP1, TESPA1, CDH17, NTNG1, SLC8A3, BEND7, DAO, MISO1, RAD51, GSR, TSC1, NLGN4X, FLNB, NR4A2, PLEKHA2, USP25, PIGB, SPAG8, GRB10, BIRC2, LGR6, GGT1, TNIP3, RNF32, MINPP1, TSHR, TAFA3, GRAMD2B, YPEL4, FZD4, OVOL2, SBK2, CH25H, ZBTB42, MELTF, SLC7A7, ONECUT2, KIAA0930, XIAP, MYO1A, FADS2, MIB2, RRM2, XDH, ARL2, CD44, VGLL4, TNFSF4, RASGEF1C, SATB1, BRSK2, TSPO, TIAM2, AMDHD2, SMOX, KIF21B, GPR152, PANK3, GPR107, WDFY4, TMCC3, RGS4, PEX5, FRMD4A, VHL, P3H2, EAF2, TAX1BP1, VIM, WNT11, DNASE1L1, SLC6A9, KIF21A, GPR68, GREB1, MFNG, DCLRE1C, CBARP, ANKRD13B, NPHP4, CCL20, GDPD2, SGPL1, PLEKHO2, VWA5A, POLE, UBXN4, NINJ1, PDE3A, FOXM1, PURA, EVI2A, LIPT2, ELF3, DYNLL2, ACACB, MARCKSL1, NFKBIA, MAPK12, ZFAND2A, RNF223, RUNDC3B, PANX3, KCNN2, IFT81, TP53TG5, FOXL2, GRIP1, CARNS1, ERI2, PIF1, RELCH, TADA2A, GNAI2, COL8A1, COL12A1, HNF4A, NRG1, FGFR2, SLC1A6, ARHGAP15, PCNA, WSB2, PAN2, PLXNB3, CSMD3, ITPRID2, SEC61A2, TTC39C, LPAR5, CAPN15, DOCK2, FAM53A, JDP2, SLC17A5, NUGGC, MEF2A, AMHR2, SLC12A5, ETV7, TCP11, GTPBP2, CELSR1, CARD9, EHD3, KTN1, LIMA1, EDNRB, CHM, CPNE7, BAZ2A, IL13RA1, SLC24A2, GFOD1, DEXI, P2RY2, ATP6V0A4, APBB2, CFD, TNFSF8, CNNM1, CAVIN2, PRDM10, ST8SIA5, HCLS1, PIK3IP1, HARBI1, MTHFS, VWCE, RAB17, FUT6, ANKLE1, NEIL3, CASP2, MAP3K8, KLHL26, TRAF3, RNF207, DYNC2I1, FREM3, DPH5, ACOD1, FAM20B, CAMK1G, DUSP10, SIK1, SLC16A3, BPI, IPMK, PIGT, LPGAT1, ZNF414, KIF16B, PRDM11, IL31RA, ATP8B4, XYLT1, PFKFB3, COL21A1, MARK1, TNFRSF25, NCS1, WDR12, KCNT1, MEOX1, LAMB3, BCDIN3D, EXTL3, LYSMD3, CEP250, RIC1, TNFRSF1A, IL13RA2, MSRB3, SERPINE2, MARVELD2, CSF2, NRP1, CETN3, CSF1, PLEKHA1, PAPSS2, POLQ, PLSCR1, CDH11, IL23A, DIO3, TEC, ANKRD26, NFIA, TUBD1, FAT2, MKI67, NKAIN1, AGTPBP1, STYK1, SPNS3, ENO2, MMEL1, RCSD1, RASGRP1, FBXO28, ARL10, PGS1, GXYLT1, ASB1, ANKS1A, CISD3, XIRP1, PPM1D, TMEM121B, DCHS2, KIAA1549, SH3PXD2B, ELFN1, RAPGEF3, RBM47, KLF6, CYLD, NCKAP1L, PARVB, MYO9B, PTPRJ, ARHGEF10L, FAM167B, PLCL1, FLT1, ADCY3, CHD7, GOLPH3L, FBXO42, ATP5ME, CCR2, GSG1, PPFIA2, GLB1L2, LOXL2, PDGFB, LAMTOR3, EFCAB5, CREB5, MAP3K1, CCL4, SPTBN5, BRF2, PIK3R6, SLC12A2, NRTN, MICAL2, RPS6KA2, CCL17, TUBA4B, MYO1B, NFKB2, FBXL7, ADAMTS8, MXD4, TNFAIP2, SHH, FBXO41, TMEM201, TSPAN15, OTX1, UNC50, ID1, IRF7, TMEM140, GPATCH3, CCL5, RAB23, PTPRB, ARSA, TBCEL, SMTNL2, KCNJ2, CYBA, STRAP, SCUBE3, TGIF1, PGPEP1, TTLL9, UEVLD, USP18, ARHGEF38, B3GNT9, PRKX, SLC13A3, PDE4B, CPEB1, NRARP, IRF4, SERTAD2, ZNF507, TM4SF1, MSN, KCTD7, ANK1, CERS2, VNN1, SLC60A1, CSGALNACT1, KCNA6, LYZ, ZYX, GALNT15, SASH3, TRIM24, NUB1, MAP3K13, ENHO, SPRY4, TFEC, CHPF2, RHOF, MREG, SMIM35, MINDY4, CLIC2, KIF3B, PHC1, JUN, NSDHL, CYP3A4, GALNT12, DNAAF6, ADGRB1, VSIG10, MKX, GSTT1, TESK1, ABCC1, PDXP, SLC25A17, PRKDC, SLCO2A1, IQUB, C1S, RFXAP, HACE1, HSPB9, SNCG, PRICKLE4, MMP10, SENP8, AMY2A, DAW1, NR2F6, DHX58, TRAF7, SHISA6, NMRK2, LRP2BP, CA6, ZDHHC4, ZNF366, MYORG, GFPT1, ADCYAP1R1, FOSL2, PLEKHF1, R3HCC1, CNGA3, KDM7A, FAM221A, LACC1, SLC2A11, GALNT13, RAB9B, TRIO, CYP27A1, AMOTL1, MBOAT1, GBP7, C6orf58, BLVRA, YARS1, MAML3, CCNE2, RUNDC3A, ERCC6L, OSER1, MAN1C1, RIPK3, UPRT, CEP350, USP28, ZDHHC2, GP1BA, RB1CC1, MGME1, ZNF346, GRIP2, GAL3ST2, CUX2, SLC29A3, MTUS2, MAPKBP1, CNN2, PTPRE, RNF182, BMP15, MAST4, PRKG1, PTBP3, DENND6B, FAM110A, RGS3, IRF5, MYB, ADAM15, PLK3, RNF208, GRK5, SNAPC1, TRPM5, MCOLN2, RGS12, PLXNB2, ELL, GRAP, SPATA13, TMEM138, CAST, C2orf72, LPXN, OIP5, NEURL4, SYN2, GTF2H3, PLPP7, ANAPC16, VEGFA, FBXL8, MKNK2, DHCR7, SLC31A2, ATF3, TIMD4, HMG20B, MGAT5, MYC, PRIMPOL, HSPA8, KLC1, FUT7, ABR, VPS36, FGF10, THADA, CYP8B1, OPRM1, SCARF1, CNDP1, NKX3-2, PPM1E, NCMAP, ABHD17C, PPARG, FAM78A, GINS1, COL14A1, PIK3R5, DUSP8, ANKMY1, ABTB2, RAB37, ZBTB48, ASXL3, NHERF4, PER2, LTK, RAB11FIP5, GTF2I, WDR37, AKAP13, LMCD1, TMEM169, AP5S1, HAVCR1, OAZ2, ARAP2, VPS18, NOX5, EVA1C, IL1R2, PPP2R3B, ORMDL3, WIPI1, CYP1B1, ITGAD, WDR6, PDE10A, UBE2S, MED22, ADAM8, MPEG1, ABCA1, TET3, ATP6V1B1, MCL1, NAB2, FOXB2, CD83, AKIRIN2, E4F1, CMTR1, IL1B, P2RX4, UAP1L1, TSHZ2, PCDHA12, TXNDC15, LRRTM1, JAG2, BCLAF1, SHISA2, ABCB5, GIN1, SCNN1G, RNF13, BLOC1S4, UBTD2, BCO2, IQCB1, PPP1R16B, DYRK3, ARID3C, RASGEF1A, SPINK4, DOCK6, BPGM, EPB42, SLIT3, CA9, OGA, SLC46A2, ARHGEF4, SMAD6, LRRC45, TTBK2, DCBLD1, POGLUT3, MTG2, PLA2G4B, CASKIN2, MLPH, TPST2, INPP4A, IL10RA, TBC1D7, ADAMTS14, PHETA1, KLHL28, LEFTY2, BCL6, ATP7B, DNAJC12, DBN1, DUSP18, NIN, RNF24, PCGF2, SLC67A2, MDM2, FOXP3, PGGHG, ELMO1, NANOS1, SS18L2, DYNC2I2, ZBTB7C, HHIPL1, CDH2, EOMES, SLC16A6, MADCAM1, HIVEP2, HSPB2, ADGRG6, WWTR1, PHF2, CLDN8, SERHL2, WNK4, NFKB1, SCRN2, TIMP4, AK4, TASL, CASTOR1, GPR37, POPDC2, SLC46A3, ANKRD13D, ST3GAL6, SLC24A1, RASSF5, SIRPA, IFIT5, NCF4, CFAP221, CRYZL1, SQSTM1, TMEM170B, POU3F4, PIK3R3, MANEA, GDPGP1, ADAMTSL1, SMAD1, ALS2CL, CIB2, PGM3, EDEM3, WSCD2, OTP, PPP2R2B, PPP1R3G, RIN3, ZNF821, CACFD1, GPSM1, ADRB2, BRD3, SCN1A, IQSEC1, SEMA6C, HPGDS, BACH1, NUDT2, LRRN1, ZP3, GK, SLC44A1, TBPL2, VSTM4, IKBKE, RHBDF1, RGS17, ITGB1, GEM, PPP1R3B, RPS6KA6, KLHL25, ACTA2, TNIP2, CMPK2, SOWAHB, HINT3, BCAN, PLEKHH3, INF2, DGKA, KRIT1, TMEM184C, TM4SF4, MDFI, AOX1, FBXO25, APCDD1, PTPRO, TSPOAP1, CRISPLD2, COL13A1, UBB, TNC, SLC30A9, F10, BCOR, TOPAZ1, PNPLA3, TACC1, EDA, HDX, BCL11A, TNFRSF4, TMEM71, ART1, LMTK1, UVSSA, HPS4, OVCH2, RGS1, OBSCN, MID1IP1, SPI1, CDCA7, CEP78, SLC7A3, ST3GAL3, NAALADL2, CD180, ARSI, OCSTAMP, GALK1, APOLD1, PDE7A, ZSWIM7, IFNAR2, POU3F2, IL4I1, PARD6G, ERCC3, C4orf50, TTLL2, SLC38A3, SLC38A6, FBXW5, SMOC1, KLF2, CPNE8, RHOBTB3, NHSL2, MPZL1, DONSON, HDAC7, PPP1R3D, ITGB4, WDR1, FOXC1, RXFP1, RPS6KA5, FOXK1, SOX18, ZFHX3, NBEAL1, AWAT1, CLCNKB, HYAL2, ZC3H12C, LMO2, PLEKHM3, GRID2, SPPL3, LSM6, RASD1, HTR4, FSTL3, NLGN1, NPTXR, SCHIP1, PROK2, SEMA7A, PIEZO2, ARFGEF3, HACD4, ERICH5, EPB41, CNNM2, IL6, DRD2, ACER2, SULF2, MXI1, PTCH2, FST, SLA, OGFRL1, TIGD5, PACS2, PFKP, SHTN1, MNAT1, NEMP2, LRRC75A, RNF169, BCL2L1, SNCB, LRRCC1, PHLDA2, CCND3, BMP2, GTSF1L, IKBIP, KLF15, RGS2, APPL2, ARRDC3, THNSL1, DNMT3B, DNAJB5, TGFBR2, GRHL2, MAT1A, SPATS2L, KLHL40, CNOT6L, LRRC23, ANGPT1, CTTNBP2, ZBTB25, P2RY14, IL20, PHGDH, SLCO2B1, JAKMIP2, XK, CD164L2, CCDC183, SCARB2, SH3RF2, ANKS1B, EXOC3, SLC19A3, ZMYM3, MMP9, EXOSC6, DENND2D, WIPF1, KATNAL2, SIRT5, SLC25A24, FOXG1, IL18RAP, CCL1, IFNW1, EPHA2, POMGNT2, JARID2, PNLDC1, APLP2, MYBPC3, SOCS6, P4HA1, TSPAN33, PLA2G4F, HSPA12A, TOM1, EPSTI1, SLC19A2, SLC39A10, KCNQ2, HIVEP1, INS, PLAU, SPECC1, TAGLN, TLR5, NQO1, HOXA4, PKD1, GNB5, UNC13D, INHBB, RWDD3, OGDHL, CHIC1, NR6A1, ASB9, CKS2, FAM120B, F3, ANXA13, PRELID3A, ARHGAP27, HLCS, FAM78B, TMEM154, TASOR2, ALOX5AP, NGF, CAMK2A, SULT1E1, ACOX1, TNFSF10, HOXC13, WIPF3, CASP3, UGT1A8, M1AP, DLL4, CDK3, DHRS7, BHLHE40, JMJD6, PTAFR, ZBTB18, ITGB6, H3C1, WDR45B, EIF2AK3, NEU4, GIMAP1-GIMAP5, TMCO4, INTU, DHCR24, ZDHHC23, TGFB3, EPHA5, CXCL12, SLC1A4, MPRIP, JAG1, MYH13, GDF9, PHF21A, CYSLTR1, OBI1, TRMT5, TPBG, NFIB, TBX1, CNOT12, RALA, ETS2, PPARD, CYP3A5, MBLAC2, TADA1, LRRC18, CASP8AP2, CCR10, TDRP, CHRD, ANKRD12, PIGF, TMEM63A, DOCK10, IRF1, NSUN7, PLA2G4A, MBP, KREMEN1, SMURF2, FANCM, SLC4A3, SLC43A2, RGMB, ANKRD46, UGT2A3, TAF8, BCAT1, NDE1, DDIT4, C2CD2, TMPRSS4, ACP3, TMEM132B, SLC23A3, PTPN7, TM7SF3, PAK5, PECAM1, SPOPL, CFAP263, BHLHA15, TRAF1, RXRA, NDUFAF7, SRSF5, ANKRD22, CIMAP2, CSNK1A1L, AFF4, ZNF385B, RNF11, KRT23, PIK3R1, TLN2, GPR34, CASZ1, NT5M, RASGRP3, ENTPD4, MTHFD2L, MOGS, SCUBE2, FADS1, FEM1C, MYBL1, RAMP3, OSMR, MTHFD2, PLEKHG1, KAT6B, PLCB1, FNBP1L, AMN1, TMEM8B, SYTL2, PLCB2, UNC93B1, IER3, LIMD2, DFFB, JHY, NFKBIZ, ETV1, TEF, FAM13B, ST14, ANKRD10, PALM2AKAP2, ANTXR2, CCNDBP1, SNX33, CTSV, AGBL1, NOTCH1, ZFYVE27, ANKS3, RPRD1A, TMOD3, ADGRA2, RAPGEF1, DISP3, RASGEF1B, EPN2, FBXO48, ZNF624, WIPI2, NTN4, CSNK1D, ODAD4, DNER, DNASE2B, TBCCD1, DHTKD1, GBGT1, UTP6, LIMS1, TBC1D1, MAFK, GPBP1, IL1R1, CTTNBP2NL, GDF11, LCP1, CSRNP1, ORMDL1, SFTPB, CDK2AP1, RIOK3, HELZ2, TRERF1, ZBTB47, SLC52A3, GABARAPL1, DUSP16, CIT, FLI1, GPR87, HOXA10, SPIRE2, HDHD5, FAM222A, USP15, CALM1, BCL9L, CXCL13, RELL1, DNAJB12, LHFPL2, HTRA1, GJC1, CHL1, SLC16A1, TNFRSF13C, GDF15, PLCH2, UBE2H, GLRX, HMBOX1, NTS, MYLK2, MYO3A, ACSL1, SELPLG, PFN4, EPB41L3, MTMR1, PLD2, EEF1A2, GYPC, NECAB2, RNF19B, OTOA, ABCA7, SLC4A5, SLC4A9, CTSA, CUBN, BORCS6, JAK1, LIMD1, ZNF703, FKBP5, MAPK14, MAP1LC3B2, KIAA0513, EEIG2, SLC7A1, MILR1, ACSBG2, IFNG, SLCO4A1, SACK1F, KLHL15, BATF, DUSP19, DCN, CAPN14, CEMIP, CITED4, EDN1, MASP2, ZBTB39, ORC1, TNS3, PTPRS, KLHDC8B, TRPS1, PDGFRB, QRSL1, SRPK2, THEMIS2, KRT8, LNPEP, LYST, TJP3, INSIG1, TAL1, BLNK, PLG, BAIAP2L1, SOCS2, VAT1, ALAS2, ISM2, FBLN2, HOPX, MMP7, VEPH1, DAPP1, CACNB2, TENM3, RPUSD1, MCTP2, SLC44A3, CBX7, WDR90, MCM10, RIPOR2, TET2, ENTPD1, XKR5, LEKR1, FIGNL1, UNG, IGFBP3, RAB26, ALDH1A3, DERL3, EMP1, SCAI, ZGRF1, IL21R, ABRACL, ARMC7, TNFRSF6B, ZNF395, BSG, LY86, TNS1, SELE, CDK5RAP1, VCL, TMEM101, BCL2A1, FERMT1, ADHFE1, PIGW, PPP1R15A, TIPE1, FAM187A, IL2RB, INO80D, RUSC2, GPR18, RETREG1, SMC2, COL25A1, CEP68, LAG3, PRKCH, DTX2, TLE3, NUDT13, UCKL1, TMEM174, TRIB2, UBXN2B, CD63, IL17C, JUND, KLHL42, PRKCZ, TRPM1, MOB3B, FBXO6, RFTN1, ZNF425, BTBD19, PCSK5, SUGP2, CUX1, MUC13, CARS1, SLC12A4, TBL1XR1, ADGB, LYSMD4, BMPR2, ABHD12, KCTD12, TIPARP, TRIM2, PLS1, CSMD2, ROBO2, STMP1, PRSS23, SHROOM4, PLA2G3, NIBAN2, SLC25A25, GHRL, SH3RF3, MIDEAS, MED13, SH3GLB2, PCDH19, TMPRSS6, RADIL, ZEB2, TGM3, CMBL, TPM1, RNF145, ICA1, GRAMD1C, CSGALNACT2, ERG, MYL10, HAPLN2, PDZRN3, MTFR1L, MTM1, HTR2C, SMAD4, TTC16, MYO7B, TADA2B, TGM4, ZNF341, SFXN3, CENPS, SKIL, FYB1, THBD, SESN3, KIF26B, ENSA, GPR63, PARVG, LPP, SERPINB6, HSPA2, CABLES2, PPP1R15B, AHR, NANP, HHAT, FREM1, SBF2, EPAS1, SDC4, TREM2, CEBPB, DAG1, MCM3, MTFP1, PCMTD1, C2CD3, NR1D1, ADORA3, AMIGO3, STXBP5, RHOC, GRPEL2, AFTPH, RASAL2, KLC4, CHST7, TULP4, NRP2, TIAM1, ABCA2, POF1B, ANKS6, COL27A1, GPR176, SDK1, PIK3AP1, TMEM64, ALCAM, ZNRF2, MCF2, IGSF1, H2BC17, PTGS2, GNGT2, SRRM1, HASPIN, TLR3, PER3, MEX3D, WIF1, SNAPC4, ADAP2, PLXNA1, PIGA, EPGN, MSC, KCNK10, PAPLN, CX3CL1, UBALD1, SFRP4, EEF1E1, SLC29A4, REL, SINHCAF, P2RY8, GPRC5A, PSD, EGR1, PDE6C, SORT1, TRAPPC4, GPR19, RIN2, RPAP1, SOCS1, PPP2R5E, CTC1, CCDC186, TMT1A, FAM163B, PDZD2, ZNF518B, ORAI2, ABHD17B, ATP10B, HRH3, MCM4, FOXRED2, EAF1, KLHL5, RBM11, MOB3C, MCOLN3, CAAP1, CD14, CCDC69, NLRX1, EPHX4, DNAJC27, RBM12B, TFAP2C, MIER1, CETP, KIAA1958, ST6GALNAC2, ATG4B, ELN, ANKRD50, TBC1D12, ARID2, ST6GAL2, LEPROTL1, SPRY2, DRAXIN, USP36, SNX10, PLIN3, MAFF, GPR158, CR1L, FHIP2B, ARHGEF37, EGR4, ACSL4, G0S2, CLMP, SFRP1, FRMD4B, ING2, ADM2, GK5, MYO1E, ARL2BP, BASP1, MLLT6, SLC2A12, LIMS2, DUSP1, INKA1, CDKL5, TAF9B, VANGL2, UMODL1, GPHB5, NR1H4, DENND1B, P2RY13, TMEM106C, CD47, UBASH3A, FAS, DOCK5, SCG2, FZD7, P2RX5, LMLN, PCYOX1, LTBP1, USP32, TFAM, PRDM1, ALDH18A1, MGAT4C, TEX30, MLXIPL, TPRN, SLC35E4, CELA2A, CRTC1, BIN2, CDK17, ATCAY, SNTB1, TTC7B, BLTP3B, NCOA5, SLC2A6, MIGA2, MARCO, MEX3B, OPTN, FAM124B, DIPK1A, FYCO1, NPC1, PRKD1, ELAVL4, ZDHHC1, GNB1L, SH2D3C, RERGL, EIF4ENIF1, ADAMTSL5, PRDM8, UNC5B, ATP6V0E2, CPA6, COL11A2, ASNS, CCSER1, BRCA2, FKBP15, ABTB1, ITGAV, BTBD6, CPSF1, SYPL1, ZMAT4, DAPK1, FOXS1, SMCO3, ADAMTS4, PATJ, IL4R, LRRC75B, OTULINL, SOCS3, MMP27, SIDT1, RGS14, NCOA4, KCTD10, SLA2, KCTD8, SERTAD4, ERRFI1, CD86, FLT4, SCRN1, KCNB2, YPEL2, FOXO3, FHL3, IL2RA, NOS2, C5AR1, UBE2J1, FNDC7, PLEKHN1, RHOD, TLCD3A, SLC9A5, TJP2, HECTD2, TSC22D3, RAB3C, SEMA4B, XKR7, TYRO3, CCDC57, GPR183, ALKBH1, TNFAIP3, NR5A2, NCF2, AP4E1, DCAF4, APMAP, LZTS3, CRLF2, KCTD1, TGM6, TIMP2, PDE1B, UCK2, GANC, CD320, PPM1L, SLC4A11, KCNH5, TRIM7, DHX57, RHOB, CMC2, DACT1, NEDD9, HCFC2, ANKRD29, MB21D2, IRAK2, SYK, HTR2A, TMEM119, NHLRC3, MCOLN1, WNT5B, RAP1GAP, ZC3H6, IGBP1, MICALL2, MTUS1, MUC4, TMEM107, AQP9, LRP3, SLC35E3, ATG13, OTOF, MAML2, AGBL5, CCDC71, TMEM120A, FZD2, JMJD1C, BTG2, PDE1A, ANKEF1, VIP, CDKN1A, PDLIM5, OSGIN2, FGD6, MAVS, EDA2R, TSEN54, ZIC2, PID1, FAF2, KCNAB2, POLL, SPDYA, STXBP1, KLHL11, TBKBP1, SLC11A1, GAB3, TGM2, ENDOU, MEIS1, AACS, SLCO4C1, PLSCR5, MED12L, ZMPSTE24, SPSB1, TNK2, TUBB2B, GADD45B, RASSF3, SSTR4, CCDC122, SYNJ1, PAG1, WEE2, NRG4, ITGA7, H3-3B, DIRAS2, TUBA1A, DCLRE1A, BCO1, SLC7A10, CLDN5, OSBPL5, RILP, SH3BP2, TM4SF19, FOXO1, IL10, ACD, THEMIS, ABI2, RIMBP3C, BATF3, TNFSF15, INPP4B, CD109, CNPY2, E2F8, SLC9A9, S100A10, SLC39A8, CHAF1B, TMEM39B, ADORA2B, ATP2A3, RAPGEFL1, UPK3B, CEBPZ, LIN52, BDKRB2, LECT2, EML4, MXD3, ARHGAP39, ABCD2, TRIM32, SYNE1, TCEANC, SLC13A2, RHOQ, STEAP4, UBXN2A, MEAK7, PDLIM4, ERO1A, CLSTN2, LYPD6, STK17A, PRKD3, ZBTB35, ABCA5, HERPUD1, NDRG1, RNLS, NES, PUDP, STX11, BST1, VLDLR, GPR62, FAM13A, NDEL1, JUNB, DST, HCN2, TYW3, IL17REL, EPHA6, DAB2, UPP1, TPCN1, ARL11, FAM222B, GOLGA5, TOPBP1, KIAA1217, PRIM2, MPZL2, KCNK2, SH3TC2, LCT, BORA, FZD1, CDH23, OASL, CTNNAL1, MRC1, GOSR2, GPAT3, CBS, NEK3, DLG2, PHYKPL, PTPN14, DGKB, NEUROD1, NAV3, THUMPD2, GPR132, HEPHL1, ANO5, DMGDH, DACH1, ITGB3
